Source: Rummagene, which extracts columns of genes from supplementary tables. Genes are given as human symbols even where the study used another organism, and not in the table's order.

Genes (5): RMC1 NPC1 TRAF3 SOX7 POC5
Column: nss-16-711.nxml-Table_1-Ensembl; nss-16-711.nxml-Table_1-Gene

Paper: PMC11166156
